Paper: PMC6242972 (part 1 of 2)
Source: Rummagene, which extracts columns of genes from supplementary tables. Genes are given as human symbols even where the study used another organism, and not in the table's order.

Column: 41467_2018_6699_MOESM9_ESM.xlsx-Sheet1-Unnamed_1
Caption: Further scrutinizing of the top differentially and synergistically downregulated genes (Supplementary Data **6**)  Supplementary Data 6
Genes (475): EIF2B1 BLTP3A NKX6-1 GTF3C3 TWNK CDK5R1 CTNND2 HNRNPH1 DYNLL1 SUPT16H ADCK2 PDCD2L ZNF341 TLK2 WDR37 TMEM39A GLB1 SP1 FJX1 POLR2G ZNF891 TMEM87A DHX9 ZBTB26 OS9 MOSPD3 SHF PRDM15 MFHAS1 USF3 COMMD6 DNMT1 SIRT6 PRKD2 LIN7B NEU3 BOD1 TMEM200C AHCY CRY2 POLR2M SLC15A4 CYB561 KLHL23 SLC22A14 AFMID CASKIN2 MCRIP1 CDK2 N4BP2 FOXL2 CENPH PINX1 DDX20 ARHGAP11A EIF4E DENR SNX11 RNF130 SYNJ2 NPIPB5 ELAVL2 COPS6 RPTOR HNRNPA2B1 CCDC167 PSMD4 PSMG1 TMED4 SERINC5 PNO1 TRUB1 GSTA4 CDKN1B LMBRD1 NMT1 ACAT2 RAP2A PSMG4 PEX2 ELP3 ZNF33B ERAL1 SLCO5A1 GPX3 ZNF804A C5orf24 NUDT2 CCNC CHST10 ZNF407 ZBTB33 ZNF507 KBTBD7 VPS41 TAF11 TTC8 NAT10 TMEM17 NAIF1 ZMIZ1 TIMM23 RPUSD4 ALDH2 TMEM230 ETHE1 TTC21B FAM53B ZNF584 THAP11 CALR ATXN10 MGA AIDA SAC3D1 TSEN54 C16orf46 GADD45G KCTD2 WAPL PPP4R2 CDK5RAP1 SLC30A1 ZNF746 C11orf68 SRP19 PIK3C3 BEND7 E2F6 AP1B1 RRM1 NDC80 SDHC ECHS1 SACM1L AARS2 ADM G2E3 AURKA HOXD13 WDR36 ZNF548 POLA1 DDX49 PCYT1A PPDPF PRCP NHLRC3 CAND1 MTHFD1 ZGRF1 RAB13 PSMC5 RCN2 NUCB1 BYSL FKBPL CTSB IPO4 P2RY11 DHX33 MAGI2 STX2 ZNF84 SPAG5 CRELD2 KIF13B SLC16A2 MYH10 CYB5R3 TP53TG3F PSMC6 HSD17B10 APAF1 PWP1 DNAJC13 TUSC1 NAB1 CDC27 WARS1 TRIM16 SFPQ ALG10B API5 CCT3 ANKS1A DGUOK PDZD11 PRCC MAT2B DDX31 MRPS2 RYR2 PIK3C2B NKD1 UPRT PEX12 CETN2 PDS5B ZNF260 SNF8 POLR3B CRISPLD1 UTP25 TAF1A GNRH1 MPHOSPH9 GON7 TBC1D22B NOC3L CTDSP2 STX18 POLR1B MIEF1 CYB561D1 KATNAL1 SMCHD1 FBLN1 TTC3 PHOX2B PLK1 ANKRD13D FZD2 ATP8A1 SLX4IP AJUBA BTF3L4 CBARP ATP5IF1 SERINC2 KCMF1 CYCS ANKS3 ARID2 WDR43 TMEM120A ZNF335 TNIP1 MSH6 CNTROB MAN2B1 RAB40B PPP4R3A NUDT9 KAT6B ARMCX5 ANKDD1A TIMELESS BCL9 EIF1AD ZNF668 CEP170 PUM2 FIBP SOCS3 DTD2 CD226 ZNF562 DHX30 SRGAP1 HSPD1 MAST4 LEPROTL1 ZFAT SIX2 ZSCAN2 DYRK2 JADE3 PAF1 MT-ND6 AAGAB POLD2 METTL21A RPSA2 ZNF830 G6PC3 OST4 USP1 SPC25 CCDC117 UBE2J1 ARL8A PTCH1 PGM3 NUDT1 PCLAF LSM4 CTNNA2 GCC2 PLXNA1 PLEKHG3 CEPT1 SIX1 TRIM2 RNF121 FOXD2 SMYD5 MAGT1 S1PR2 RBM12B TMEM256 PRDX2 NDUFB5 MRPS35 HOXD9 VANGL1 PITPNA INTS13 SEC23IP POLK MDM2 LRRC45 CEP57 IGF2BP3 CLU CLN6 PIM3 LRRC37B FBRS MBNL1 DGKD WDR48 USP13 COP1 WDR75 CDC14B N4BP2L2 CENPO PEPD HINT2 CYB5D1 UNC50 ID1 TMEM51 ST6GAL2 IFI27 TTLL4 ZBTB24 MRPL50 MCMBP AEBP2 KIN GABRE NSF GPC6 KDELR2 SCAMP1 SOX12 DYNC1H1 RFC1 GMPR2 SPATA33 PTPN2 PIN1 ZNF230 GNS RXRB KBTBD11 SELENON ZCCHC8 GCNA EFNB1 COQ10B METTL13 PKNOX1 ZNF77 SEMA4C TBPL1 NDUFA7 ZNF217 PCBP1 TXLNG RANBP6 PRRT3 THUMPD1 NOD1 NSD3 DSCC1 NOP53 CCDC71L CPEB4 TFB1M CABLES1 SNRPD1 TSPYL4 CWC25 CCDC120 CDKN1A CCNA2 EXOSC8 CNTN1 ABHD3 CHID1 ADORA2A VKORC1L1 NSL1 STIM2 RBM5 PAIP1 CAMSAP2 SRSF7 KPNA3 IWS1 FAM174B NHSL2 CNOT2 ZNF792 SNW1 RNF26 KBTBD4 BRD7 TNFSF13B TBCD APRT SMC3 RACGAP1 ARID4A DCLRE1B BPTF MRPS31 TIPE1 POLRMT DCAF16 CRTAP ARL17B PTGR3 PFKM UTP11 HELZ ARIH2 IRX3 PSMD6 AMMECR1L ATP5F1C ENSA SLC20A1 DSTYK SORCS1 PRICKLE1 PTRH2 EIF1AY DRAP1 FAM43A LONP1 ZFHX4 ARPC4 COL7A1 USP16 BET1 AQR LINS1 ZNF678 TP53 CNOT6 FAM184A MINDY4 CTBP2 CUEDC2 CEP43 ABL2 DDI2 ZMYM2 INO80 UBA3 CANX KIF21A USP27X TIGD7 UQCR11 EDF1 STRN IDS LTN1 ZNF768 UTP15

Column: 41467_2018_6699_MOESM5_ESM.xlsx-Sheet1-Supplementary_Data_2_Significantly_up-_and_down-regulated_genes_adj_P_Val_0_05_upon_TBX2_knockdown_in_the_IMR-5_75_cell_line
Caption: To unravel the role of TBX**2**  Supplementary Data 2
Genes (2106): IFT122 DARS2 POLR3A SATB1 STON1 DVL3 KLHL12 LSM5 MICALL2 KDM3A MTFR2 ARHGAP31 LPL LIX1L CDC7 HES1 CDCA2 FANK1 PHF23 NHSL2 MOCS3 KIAA0753 RPAP2 SNX33 ZNF317 TUBA4A CPEB2 TMEM38B ATP9A DIS3L2 SNAPC1 SNRPD1 SLC67A2 RAD51AP1 AFG1L CLDN15 GPRASP2 MRPS27 EP300 FZD5 MTCL3 SH3KBP1 ALG1 AHRR ZNF667 TMT1A PIGG ENOX1 C1R YTHDF1 CCDC25 MARVELD1 ANXA5 DYNLT1 ATP6AP1 PAN3 NTAN1 CENPU ZSCAN16 XRCC4 SLC39A11 IPO13 DCLK3 STK38 CHRDL1 DCP1B NDUFAB1 TPRKB RTKN2 GLRX3 RPL26 AMY2B ANKRD11 PTGFRN KCTD16 CDK7 MIDN HIKESHI ARHGAP17 PDIA5 PXDNL RFC4 FAM193A SALL2 AKAP13 CAMLG COX7C AGPAT4 HS3ST1 AKT3 PRICKLE1 BIN1 ACVR1B DGCR8 PARS2 B3GNT2 ACTL6A ZCCHC2 GRIN3A ENPP2 RPA3 P4HA1 SLC25A34 VPS9D1 CTSA MAVS NOL3 EXO1 GK RNF34 ATXN7L3B DNAH10 CEP152 DUT HIPK3 SUCLG1 VPS53 HSFX1 HNRNPD TOMM5 MFHAS1 SPPL3 CACNA1D CENPN CBLN1 SMC2 PDCD2 ERG28 ARHGAP27 CTNNAL1 RAD54B ZNF532 TGIF1 JADE2 ZSCAN2 DNMBP SGSH CRYZ RAB4A NR2F2 PCDHB13 ARPC1A TMPRSS15 MORF4L1 SUMO2 PYGL PCDHB9 EFL1 FTCD ZNF714 TPPP H2BC15 TMEM216 GABRQ PTS ZNF548 EDA2R AUNIP S100PBP NSUN7 CDK4 CCND1 PDP2 NUDT4 EXOSC8 CLCN3 UQCRC2 ANKFY1 COX7B EBF3 INTS14 TNRC18 SCD5 GRK3 EXOSC9 IDUA DMAP1 MELK DUSP8 MAP3K12 PHF5A FOXO3 TTC8 ATXN2 HARS1 ZDHHC11B XTBD1 CNKSR3 PYURF XPC PRDX3 RPS6 PIH1D2 ITGB1BP1 COX16 CHMP3 IFT27 CYFIP2 NISCH HEXIM1 OSCP1 SYNE1 WDR20 AMER1 CBX5 ATP9B KIF2C LRRC27 RAPGEF4 DEPDC5 LMNB1 RYR3 C2CD2 DAPK1 HSPD1 GXYLT2 PDCL COL5A1 GLRX HERPUD1 BZW2 CAMK4 DLGAP2 YWHAE NDEL1 ZNF16 ECT2 VCAM1 NF2 FOXN4 ZFYVE1 GSR DCAF12L2 ZNF235 GRK4 SSPN ZNF703 NPEPPS TPX2 TBC1D5 NMU FAM13C LIN7A MOXD1 SHROOM3 SLC6A17 PLXNA1 KCNJ6 IFT172 BMP4 CCNA2 WHAMM CORO1C MKRN1 GABRA3 TOB2 TUSC2 TYK2 EFCAB6 KCTD2 ZFPM1 MAPRE3 KIF13A LCMT2 AMD1 CCDC157 PITPNM3 KIAA0040 ZNF407 PGM3 EIF5A2 KGD4 TTC28 SLC27A1 GAS2L3 MLF1 SETD1B PTP4A2 AGPAT3 NTNG2 EXOC7 ANAPC13 DSCC1 ZNF236 RERG DARS1 RXYLT1 TAGLN2 RPL39L TMEM170A NRXN1 FBXO32 NES CDK2 ENDOD1 PBX3 CCNB1 ZSWIM4 CAPZA2 SELENOI HADH CELF6 SERPINB8 RAB28 DPM1 CAPN5 NOVA2 SHB SLC44A1 PSIP1 ME1 PCSK2 PPT2 VANGL1 NR3C2 IQGAP1 ALDH5A1 NRAS CCDC59 LTA4H BCAS3 MGST1 FSTL1 NYNRIN EGLN3 GLUD1 SDK2 CENPK ARHGEF7 COL7A1 SCLT1 TMEM163 FANCG LRP11 MON1B MROH8 RAB31 GGH MEX3B CD46 MAP3K14 ARFIP2 TRIM69 HSDL1 FUS NDE1 OSR1 ISOC1 PLPPR2 CATSPERG SAMD15 KDM4A SEPHS2 RTL8B HEMK1 KCTD6 ASB6 PRR4 PHF21A COLEC12 ERAP1 RPIA ADH5 HIVEP1 CHD7 TNFRSF19 SCARB2 DELE1 SSR3 L3MBTL1 ZNF469 TP53I3 SPRED2 DOCK4 FH TMEM107 EXO5 LIN37 PLEKHG4B MSANTD3 MRPL33 PFDN4 TRO ATAT1 RUMY4 PSMD13 UQCRH CYP27B1 COXFA4 HSPA13 MYL12B PGPEP1 COA1 ANXA2 IPPK SCRG1 BRIP1 GGT1 SLC20A2 CDK6 CCDC74B SDHD SLC39A14 NUP37 RETREG1 ZNF783 VDAC2 ZNRF1 C17orf75 NUDCD2 BMERB1 RGMB ARF6 SPDL1 RUSC2 SS18L2 GPLD1 L2HGDH SNAP23 EPS8L2 PPIH ZSWIM5 NRBP1 ZHX2 PSMA3 GDF11 SH3RF1 ETS2 OGFRL1 ODAD4 NACC2 TAF3 GON4L DENND3 CLBA1 IGSF9B TMEM80 ARHGAP19 USP40 CNOT11 TPRG1L DEDD BCAT1 MTHFD2 RHNO1 TRIM46 ABRACL CLCN6 ATP2B4 TBC1D2 TSPAN11 SMIM30 UBAP1L CCDC88C GRIP1 OSBPL3 NUMA1 EEF1B2 SNX32 DDIAS SLITRK3 CFAP251 SYVN1 ZSCAN21 ARL6IP6 GPALPP1 PCGF6 ATP10D RDX STK36 RUMY1 CNRIP1 KIAA1191 PROCR PPARA RPA1 PANX1 MAML3 LSM6 NDUFS3 RNF25 MRPS14 CCNJL AJUBA SURF6 CHMP5 TMEM237 PEX11B UNC80 BAHCC1 SMCR8 ADD3 LRRC47 KANSL1 FRMD3 RREB1 PARD3B GGA3 CDKN1A RADIL GOSR2 CREBBP RAB36 CECR2 AIG1 TMX1 PLSCR1 LSAMP PER2 TRNP1 BMF BRD4 RAPGEF5 PCCB FLRT2 ZFP36L1 NUP107 GINS2 XRCC2 SCART1 SMTNL2 KLC4 MYOCD ADD1 PDS5A PIGF RGS12 ERMP1 MTHFR ZXDC SHANK2 CNOT8 CFP ATP13A3 SNRPE SMIM10L2A ALDH2 KLHL36 ZDHHC5 ITGB5 SH3RF3 PTCH1 PIP4K2B C8orf33 CENPA EP400 KCTD10 ERLIN1 PLEKHB2 RPS24 TAF5 CLEC16A LYPD6 VGLL3 LARP4 VKORC1L1 RABL2B CXXC5 ARID1A RPL9 ARF3 FAM161B TWNK RSPH4A DNA2 RHOBTB1 EARS2 GRK5 ZFHX2 TBCC IRF2BP2 URGCP GRIP2 UFD1 RYR2 LAMP2 ID4 ZDHHC11 MRAP2 EME1 CAB39L PBXIP1 EN1 CEP20 SIK3 KSR1 PTGES3L SLC16A2 MAST4 FAM222B KNTC1 RECQL5 CRTAP LAMB1 RAD21 GDPGP1 SMOC1 ZNF707 PSMB1 DKK1 ARHGAP6 RPS20 GPR26 GTF3A USP42 GALNT12 PRKRIP1 GAP43 STOX1 ENC1 COG7 UNC13B MYL5 EIF2D NRDE2 CEP57 WDR37 DIO2 GRB14 NUP43 CCDC40 KIF15 PCLAF THOC7 ACAA2 THSD7A CABLES1 ADAMTS15 MZT1 EBLN2 ASTN2 PLEKHG1 HNRNPA1L3 NXF1 LY6G5C MINDY1 NSL1 LPAR1 MASTL EFNA3 FRMD4A NUMB TSLIG3A TM2D1 PRKCA ITIH4 SPEN IFT38 NCAPG2 CALCOCO1 GOLGA1 TNRC6B KDM5B ABCF3 CBFA2T2 HOXD10 SUCLA2 IRGQ ANKRD29 KIFC3 POLR1D FIZ1 GPNMB TMPO TLCD4 SLC35F2 TBX3 GSE1 LRRC8C LSM10 EEF2K MDGA1 CNOT9 GXYLT1 RFC3 SUZ12 EI24 SCG2 ZCCHC18 SEPTIN11 ITGA4 GPR35 HHAT TMEM234 ATP2B2 CFAP263 UBE2O HINT1 GBF1 PISD H1-0 P2RY11 RAD54L APBB3 CLNS1A YARS2 AP4S1 STRADA LIN52 GBA1 SORD HDHD2 FDX1 SLC25A44 UBA2 DEK NDUFAF5 IL17RA SCRT1 SLITRK5 CCT5 SEPTIN2 MGRN1 BOC IDH1 BRI3BP TCEAL9 EIF2S2 PGK1 ZNF132 MTCL2 ELOC FMN1 RAB23 RBM4 DNAJB12 NOC3L SNRPF ZCCHC10 EHD3 MYCBP GMIP PHF12 DUSP5 SEC61A1 DPYD ALDH7A1 CLIP3 MYCN BRD3OS BPNT2 AQP1 CENPE ST8SIA1 CALB1 EME2 REEP1 PTPRM SCYL3 LTBP2 RNF40 MLLT3 ARMH1 RABL2A MRPL51 LSM12 LDB1 TOM1L2 SLC29A3 DCPH1 UBE2T OBI1 MRTFA CEP55 ACP2 CCDC149 APLP2 CHEK2 SHMT1 FYN PSMD11 CCDC77 NIPSNAP2 MCTS1 GLOD4 STAT3 H2AZ1 LRCH3 LINGO2 ARL6IP5 IPO11 CHEK1 CALML6 MCUR1 LOXL3 MAD2L1 RAD54L2 PDCD11 PPAT ARPP19 ZBTB9 ENPP1 LMBR1L CFAP70 GATAD2B GEMIN2 PLEKHA6 CLU NUP205 SLC25A5 IRX6 RAD51D SULF2 CENPH ACVR1C PRIM1 MZF1 NRSN1 CUL1 MIPEP CEP104 CFAP20DC ABI2 CORO2A OIP5 ZSCAN18 PCGF3 CCT7 SAFB HLX LPXN MYH10 EBPL POLR3B C4A DIRAS3 BLOC1S3 TRAFD1 MEST PPFIA1 PCDHB11 BBIP1 PRKCE STC1 GNAS ZNF618 CSNK1D UNC5C PAF1 ZFHX3 ENOPH1 HLF ACIN1 ACVR2B WSB2 NUP88 B2M SMKR1 XRN2 FAM124A CDC26 HMGN4 RNF111 MAPK4 ELOA PLEKHG2 PMM2 FOXD1 MBD1 TMEM108 CRAMP1 RUNDC1 KIAA0513 DPF2 KIAA1671 TRPC3 DEPDC1B LACTB2 PPID PPM1D PSMA2 C1orf216 CCT4 SPRY2 CIAO2A TMEM209 EEF1G UBE2E2 AKAP8L TMEM86A NFE2L1 LRATD1 PLD5 UTP23 GRIA2 PRSS12 SH3GL2 SLC2A12 VAMP2 NWD2 APBA2 CDK5RAP3 CSRNP2 ZNF692 GPRASP1 PSMD10 SULT4A1 PTK2B KCNN2 MST1 KALRN ERCC6 SDHAF3 TMSB4X TTLL1 TXNDC12 CMC2 RTTN MED13L MED30 ZNF596 NELFCD BBS1 TTLL5 TSNAXIP1 SWAP70 RUBCN TSHZ1 NAA25 NPNT ADARB1 SMAD9 SGO1 PRIM2 PSMA1 MAGOHB NAGK ATP5MG INHBE TGFB1I1 WDR1 KDM2A RAI2 LRRC66 GDPD5 TULP3 MAP6D1 FOXN2 SDK1 ADGRB3 MIS18BP1 NDUFB3 CHPF2 ATP5PB HERC2 BICD2 RPS15A ADCY8 LSM3 ZNF503 NSMCE4A EFCAB11 ASPH SERPINI1 GIGYF2 UCP3 DNAAF9 ZNF880 TTC21B PAK5 ACP1 SKP2 STX6 HMGB1 MRE11 FBXO45 CYB5R1 ACSL1 HOPX CAMK2G PPP1R16B RPL30 KMT2C LRR1 ARPC5 STEAP3 PPP1R11 ARMC9 SPATA2 SMAD1 NUDCD1 RPL22L1 NDUFS4 APOO ZNF251 NDUFV2 AUTS2 PPA1 PCNX2 PLCL1 BTBD9 ULBP3 ZNF623 ANXA6 FKBP14 CHAC2 TESK2 WDR76 MTFR1 CYB5B TNFAIP1 C1QL3 COQ2 DUSP6 SNRPD2 DTL MRPS10 SMAD6 OTUD7B NUSAP1 ZFAT CAPZB NEK10 CENPS CCDC97 INSM1 EEIG2 MINAR1 VAMP1 CHST12 SPATS2 TMOD1 KDM8 AFF3 FKBP1B CNNM2 GRIK3 APOL2 FHIP1A MMD TRABD2B FAM162A DLX1 COL11A2 ZNF217 HMGN1 DLAT BNIP3L RIBC1 HDGF ME2 ADK STX4 CHRNA10 S100A4 TIMM9 DDX50 PWP1 KATNIP MCF2L WHRN TBC1D31 TMEM127 TAGLN3 SAR1A CLIP1 MAFB PDE8B C1QTNF6 TRIM24 GATM CDK20 DUSP18 TRIP13 MEX3A ZNF622 IKBKB RAD51 ATXN7L2 THAP12 ECM1 MTMR3 NTAQ1 AK2 CIART ETV4 MXD1 CHCHD3 CDK1 FGFBP3 CENPQ FOXO3B C5orf22 ARID1B TMEM150C TECPR2 SRA1 YJEFN3 LMAN1 SLC35A2 PVR UQCRQ BUB3 AHNAK2 PIGM ZNF786 NEK8 TOMM20 PGBD2 FSCN2 NFIA TMTC1 SRP72 TPP1 KPNA2 ZNF276 ST6GALNAC3 SLX4 TYMS NTNG1 PCDH18 PHF8 ZDHHC22 ADAMTS17 ZNF79 IGFBP3 POGLUT2 LDB2 RAB37 NRBP2 SDHB MINDY4 ISLR2 HELLS RNF122 KAT6B PRDM11 C19orf44 IQGAP2 GOLGA2 TCF7L2 DLK1 HYCC1 SRRM2 DCAF5 ABLIM2 RNF207 CTDSPL SEMA4B ATG14 OTUD5 FBLIM1 NCOA5 PPP2R2B MINK1 METAP1 CALU HEXA SPECC1L BCL9 SPC25 APAF1 GART EPB41L3 ZNF3 ATP5MF GUCY1A2 DIP2C JAG1 NAV2 CADM1 GNG4 ATP6V0A1 VRK1 MAN2B2 TDP1 RBIS RHOA SERPINE2 PROM2 PMEPA1 GPR12 ZBTB8A NT5DC3 TSC1 ATRN EXOC3 ZNF396 MACIR MAPK14 BUB1 CA12 ZEB2 PITPNM2 INSM2 SEMA6A SPIN1 RPRD1B SLIRP BNIP3 COPS5 MCM6 HHIP CPS1 CDKN3 PID1 MAPKAPK5 SLC41A3 FIRRM TRIM3 GNPAT ZNF324 DCAF16 MOK ARMC12 SVIL KIF11 QSOX1 RAPGEF2 RIPK2 TMEFF2 TAF1A ZNF519 IFT57 HNRNPC KCTD21 ANAPC10 ORC3 PLK2 UNG PAFAH2 TSPAN14 CPSF2 SAMD4A NATD1 PCMT1 STMN1 RPP30 CDK12 NKIRAS2 ATP6V1E2 RAI14 YEATS4 H2BC5 ANKRD42 TAGLN CAT IQCN FRZB CD38 FBXO5 ZSWIM6 CUL4A METTL5 USP36 CFAP65 MOB3C ERVK3-1 MAMLD1 VMA21 BLMH TCEANC MORC2 RSPRY1 ITPKB SPATA18 CDC42EP3 RUMY3 TP53BP1 C1orf21 CRY2 ARG2 CNOT12 DNMT3A LARP1B DNASE1 KLF10 ARNT2 MOB3B KDELR2 VAT1L SFRP1 CACYBP VWCE BARD1 LIMA1 TUB CKS2 UBAP2 CC2D2A PIK3IP1 ZNF425 ETFA DNAJB5 SLC17A5 CRTC3 CBX1 BUB1B EPB41L5 DNAAF19 DONSON RAB42 ATP1B1 TP53I11 TIRAP TMEM245 CPOX ARHGEF6 SDR39U1 RBM19 AP5S1 ATAD5 HOXC6 ACYP1 VBP1 FBXO48 TMEM167A CDCA7 NEB SF1 NPM1 EPS8 UBAP2L GMPR MAGOH SLC16A10 DYM RBBP7 UBE3C LBH TLE4 USP18 LZTS1 CEBPG MRPS22 PAPSS2 ECE1 KDM5D RNF4 PDK1 UBE2L3 LGALSL NIF3L1 DSN1 CMTM3 GINS1 CWF19L1 ARL3 PNPLA7 PPP1R18 HEY1 SLC35F1 PXMP2 MYO15B RNF38 MTERF3 MAL2 SNX12 EMP2 LDHA GSTCD DNAH1 SLC38A7 MTMR9 FARSB FZD7 FAM149A ZNF608 SGK1 LSM14A SEC14L1 GOT1 QTGAL TRIM35 LOC102724428 PRKCH RWDD1 MEIS2 ATOSB KIAA0232 MTHFSD CCDC57 CHKA SRGAP2B PAQR5 GPSM2 TRERF1 FOXO4 PHLDB3 DLX5 SERTM2 ARMCX4 TAFA5 PPP1R10 CEP68 LYAR AMN1 PLXNA4 DCK DOK3 DCLRE1A KIAA1549 LMF1 DOCK9 ZNF687 HAUS6 TBC1D20 CELSR3 ANP32E CENPW HPRT1 G2E3 GPM6B NCAPD3 MAML1 BLOC1S4 PFN2 ACADM DMC1 KIF20B NCOA6 KLHL5 TSHZ3 MREG BAMBI CCDC17 ABTB1 MNAT1 KITLG NXPE3 ABCD2 BOD1 AK6 TRIM26 MEF2D RALGAPA2 ADAMTS13 TRIM68 SET APIP PWWP3A TEP1 CNIH4 INO80B TSPYL2 FAM120C DRC3 CCNB1IP1 CCNL2 MTMR1 PM20D2 TTK RAB15 ZSCAN22 SLC2A11 GRB10 WDHD1 FHIP1B NETO1 NRXN3 STK3 WHR1 OSBPL6 PAICS IGF2R C8orf76 VGF ORAI3 RMI2 CUTC GPR173 ZZEF1 OAT PLAAT1 RNF113A B3GNT5 C12orf75 DUSP26 SLC8A1 IRS2 KCNT2 PLSCR3 CYP2D6 JADE1 ZSCAN25 GLO1 TMEM53 ZCCHC9 AGO4 NIPSNAP3A STOX2 KLC1 POLR2A TRAPPC9 SMURF1 SEPHS1 CCSAP AKAP8 LBHD1 RPRD2 SEC11A SEC22C KLHL18 WDR25 PLS3 TIGD6 GOT2 TAOK3 ZNF704 TADA1 SCML1 CCDC117 BAZ2B TBCA GOLGA3 PGAP4 IPO5 SSH2 SNRPG QKI HACD2 PSMD14 HGSNAT ACSL3 FYCO1 RHBG TBX2 PCDH10 NUDT15 RPS17 LYSMD4 BAZ2A MAPT MAPK13 NPIPB6 FECH HBP1 EXOG MBTPS2 LONRF2 CTNND2 ACO1 PLK4 PPP1R13B SEM1 TOX4 OLFML3 ANKZF1 C4orf46 PILRB SOX9 POLR2M EVC MBD5 ZNF286A GAREM1 ZNF71 MARCHF9 BTG2 PATZ1 MND1 CCDC142 HSPE1 UTP11 ACP6 C17orf107 IGSF9 ARHGEF11 ETV5 ATP5PF NHLRC2 ERH CEP44 POGZ CWF19L2 FAM120A PCNA ANOS1 BORA RNF44 C14orf132 CASP9 CRLF3 PIGX NANP TRIM71 BTG1 PALMD BTBD7 BORCS6 OSGEPL1 VPS29 MOB1A MITF ULK1 HIBADH CYTH2 SNX29 TESMIN TSPAN13 BDH1 SLC7A11 RSRC1 HEXB CALM1 ATP5F1C BCL2L11 COLQ IGDCC4 FNDC4 DHTKD1 TWIST1 AGPS TCP1 SCN5A FAM167A FARP2 MRNIP MCM3 TLE1 FADS1 WIPF2 H2BC21 SPAG5 AQP4 DCUN1D3 ALAD PRPS1 SLC4A3 ATP8B2 CHRNA3 TRIQK TOP6BL ANO3 ST8SIA2 MKNK1 COQ7 RUMY2 ARL4C B3GALT6 KCNS3 HOXC8 PRDM15 KIF3C RNF14 ZBTB4 SQLE SPOCK1 EEF1E1 DRAXIN PUM1 DAGLB HTR7 SLC35E2B SUPT6H ADCK1 ZNF839 POLD3 RAMP1 MARCKSL1 NUTM2B KCTD3 UGDH SASH1 WDR59 SYT1 ZNF516 VPS13D ZNF875 RTL5 GPN3 IP6K1 MUC19 MRPL13 IBA57 CCDC90B NUF2 PAXIP1 RPL32 DDX47 ZSCAN23 RBM22 SGCB DDX23 ZNF862 TRIM41 SAAL1 PTCH2 CHGB RPL22 SMARCD2 LRRC46 HECTD4 SELENOF LCLAT1 GGCT FANCL ZWILCH SUCLG2 TWSG1 DENND6B CD9 SLBP H2AZ2 EIF4E2 RBL1 PRDX4 HEATR3 RAPGEF1 CPEB1 CHRNB4 TMEM88 BCOR PTGES3 RAP2A TXN CEP19 DHFR ABHD5 DUOXA1 ANLN GALNT11 PPEF1 TXNRD1 SLC39A10 CNIH3 PLAGL2 ATG4C GATA3 LHX8 VGLL4 CDCA7L HOMER1 SUMO3 MAP6 VPS18 PYGO2 HINT3 LRRC17 ECI2 CDC37L1 CYTH3 TMEM268 GDF7 RNF121 SOBP SMN1 CERS6 HSBP1 TGM1 CHD6 SCD IMMP1L NUDT5 ZNF784 PIR ATAD2 STARD3NL ZER1 ARV1 LIF SARM1 NGF OPRK1 LRRTM1 LAMB2 TLN2 AP3M2 SH3BP5L MCM4 ITFG2 SINHCAF PPP2R3C RGS9 ZNF385D BAG2 MRAS BTF3 MYO5A HSD17B7 ELP4 CALCB FOXD4 CAPS CEP164 PDCD7 MCM8 LYSET TSPAN15 ERCC5 SMPD1 ARPC3 DCAF4 PRR11 ATOSA NID1 TAP2 C3orf52 DLGAP5 KCNB1 BRD2 ERCC8 SLC30A6 SEC61G TMEM35B PDPK1 CDK11A IDI1 RCN1 SYNJ2BP GUCY1B1 HMCN2 PXDN ZFHX4 ZNF22 AURKA CKMT1B TM2D3 LIMK2 PLXNB1 XPO1 CIP2A PHACTR1 LDLRAD3 NDUFB5 ANKRD27 ACBD6 MUC1 SPRY4 MFN2 PSMA4 IAH1 CCM2L RIPK1 NEGR1 TBL1X VCF1 COX7A2 GMNN NEUROG2 MAP4K4 PDZRN3 SRR RFC5 NOL4L MUC20 RAB32 POLR3G CKLF TMEM14C CMSS1 SNRPA1 FANCD2 MAPRE2 LANCL2 TIAM2 RPL26L1 TRIM32 NEIL3 GRIN2C RABL6 TMEM255A MLLT6 KLHL32 WNT5A NHSL1 LYPD1 SNIP1 KIF1C TMEM183A ARRDC2 FBXO16 UTP3 VMAC IFIT1 SEPTIN7 RGS11 FCF1 COX7A2L NUCKS1 TGDS ZBTB40 LENG8 CRACDL PLGRKT KDM6B MFSD6 AEN SPIN2B ACAT1 WDR45 PTBP2 ULK2 PABPC1L RAB8B SZT2 HAUS4 SDC2 KLLN SYS1 DFFA TULP4 KIDINS220 CC2D1B GTF2IRD2B FBXO42 KMT2D HMGB2 SH3BP5 DOK5 MAML2 OBSCN PRPS2 DYRK1B DLC1 PCDHB14 SNTB2 ALPK2 HAUS1 BACH2 CHGA TOX3 LRRK1 STK35 ZNF462 CYCS NASP KNOP1 STK10 SEMA6C NUP155 NLGN3 ADAMTSL1 P4HTM NCKAP5 PDIA6 POLE3 ABCC5 MTBP LRRC41 ARHGEF3 MRPL35 OTULINL ERI1 LRIG3 DMD AMER2 YLPM1 DIAPH1 TRIM39 TPM4 CHRNA5 DUSP4 USP16 CERS5 DBF4 MAU2 KIF26B STK32B CAMSAP1 CSAD SNAPC4 AMIGO1 MIS18A MAPK8IP3 HSP90AA1 IFT25 MDH1 GLDC SHISA3 VWA5B2 IP6K2 CUX2 CHAF1B SLC25A24 LNPK SUPT5H SHC2 PSAT1 CMYA5 PDE4B PARPBP HMGB3 PRSS35 ATP7B TBC1D9 CNIH1 FKBP11 ZNF174 RACGAP1 SAFB2 CYTH1 EXOSC3 DIDO1 HOXC9 CENPL FKRP ZNF629 CDO1 PBLD PAIP2B FDFT1 UNC5D CHST10 LZTR1 NDC80 ZC3H4 ESCO2 CKS1B MICAL3 C2orf92 ABHD2 OTULIN CBLB CCDC93 HABP4 ZNF549 HACD1 NCOA1 C18orf54 QRICH2 CHKB FHL1 PAX1 CYBC1 AGK POLE2 IRF9 EEF1AKMT3 KICS2 MTMR10 TMEM14A RELN SH3PXD2A RIN2 GORASP2 SNX5 OLFML2A KAT14 NRG1 ZNF827 TRAPPC14 ZGRF1 DYNC2I1 PTTG1 IFNGR2 RRM1 SIN3B CCDC13 HMMR LBR AAK1 SPARC GIGYF1 GTF2A2 HEATR5B DIAPH3 NDC1 SRGAP3 KIF4A UTP18 TMEM179B INPPL1 DCHS1 COA5 BTRC SLITRK2 C1QBP PPP1R9B RTL6 FAM86B1 WDR91 WDR73 SEC16A TET3 MED26 RHBDL3 CCT8 SIX1 TCFL5 SLC43A2 TNFRSF10B HSPA12A ST3GAL1 PALLD RPL17-C18orf32 AUH NAGPA DUSP10 DCAF8 RHEB RSPH3 PGRMC1 TMCC3 AHCYL1 DISP1 SP100 SPATA25 CCNB2 NFU1 OSBPL2 KCNK2 MCHR1 RASSF3 PBK FGD3 DERA SERTAD4 TMEM14B RIGI TM7SF2 CDH24 NINL SUOX GTF2IRD2 RPF2
